Source: Rummagene, which extracts columns of genes from supplementary tables. Genes are given as human symbols even where the study used another organism, and not in the table's order.

Genes (6): ADCK1, GSTZ1, LRRC74A, POMT2, SPTLC2, TMEM63C
Column: fpc-27-7-s013.docx-0-geneSymbol
Caption: SUPPLEMENTARY MATERIAL

Genes (8): ADCK1, ARHGAP22, CCT8L2, ELAPOR1, EPN2, SLC12A3, SMTN, TGFBRAP1
Column: fpc-27-7-s008.xlsx-pntPANSS_CGIS_meta_m_oros_palmi-Gene_1
Caption: SUPPLEMENTARY MATERIAL

Genes (5): DRD2, DRD3, GRID2, GRM7, HTR2A
Column: fpc-27-7-s009.xlsx-SDC_Table_7-Unnamed_5
Caption: SUPPLEMENTARY MATERIAL

Paper: PMC5152628
